Source: Rummagene, which extracts columns of genes from supplementary tables. Genes are given as human symbols even where the study used another organism, and not in the table's order.

Genes (6): MECOM, E2F3, HOXA2, YY1, ZNF148, E2F4
Column: ijms-22-06454.nxml--TFs_with_ASB

Genes (5): GBA1, IRF5, HDAC9, DCBLD1, TERT
Column: ijms-22-06454.nxml--Genes_with_ASE

Paper: PMC8235176
